Gene lists read by software from the paper's tables and supplementary files (Rummagene). Names were converted to human gene symbols, whatever the organism studied; row order is not kept.

Genes (37): CCL20, YBX3, SULT1C2, AKR1C4, REG3A, TSPAN8, C9, MT1G, MT1H, LGALS4, CHI3L1, MT1X, PLPPR1, MTTP, MT1M, GNMT, SPP2, SPP1, MT1E, PPP1R1A, MYC, MT1F, COL2A1, SQSTM1, RELN, CXCL5, SLPI, ROBO1, GPX2, ABCB1, AFP, MT1HL1, BCHE, IGF2BP3, LCN2, SLC22A1, CYP7A1
Column: ol-22-01-12807.nxml--A_Upregulated_DEGs
Caption: gene was represented as a volcano plot (Fig. 4A) and listed in a table (**Table I**)  List of significant DEGs in samples with high and low STEAP1 expression in publicly accessible gene expression profiling dataset, GSE14520-GPL3921SymbolAFPSULT1C2MT1EABCB1MT1GGPX2C9MT1HSPP1MT1XREG3AROBO1LCN2MYCMT1MTSPAN8PLPPR1MT1FBCHEMT1HL1MTTPSQSTM1RELNCXCL5TRIM16L///TRIM16AKR1C4CCL20COL2A1YBX3IGF2BP3B, Downregulated DEGsSLPIGNMTSPP2LGALS4CYP7A1SLC22A1PPP1R1ACHI3L1

Paper: PMC8316717
